Source: Rummagene, which extracts columns of genes from supplementary tables. Genes are given as human symbols even where the study used another organism, and not in the table's order.

Genes (939): ABCB10 ABHD11 ABHD3 ACAT2 ACOT7 ACTL6A ACYP1 ADAMTS5 ADAT1 ADGRG6 ADM ADORA2B ADTRP AEBP1 AFF1 AFG2A AGPAT5 AKR1C1 AKR1C3 ALYREF AMD1 AMIGO2 ANKRD9 ANLN ANP32E ANPEP ANTXR1 APAF1 APCDD1L ARHGAP11A ARHGAP22 ARHGAP42 ARHGDIB ARID5B ARL4A ARL6IP1 ARL6IP6 ARPC5L ASF1B ASPM ATAD2 ATAD3A ATAD3B ATAD5 ATP10A ATP1B1 AURKA AURKB AUTS2 AXL BARD1 BCAR3 BCL2L12 BDH2 BHLHE41 BIRC5 BLM BMAL2 BMP4 BOLA2 BRCA1 BRCA2 BRI3BP BRINP1 BRIP1 BTG3 BUB1 BUB1B BUB3 BUD13 BZW2 C10orf90 C11orf24 C11orf91 C12orf75 C16orf95 C18orf54 C19orf33 C1QTNF2 C1R C1S C21orf58 C4orf46 C8orf88 C9orf40 CACYBP CAD CANT1 CASP2 CASP3 CASP6 CAV2 CAVIN3 CBFB CBR3 CBX1 CBX5 CCBE1 CCDC110 CCDC137 CCDC15 CCDC18 CCDC34 CCDC77 CCHCR1 CCL2 CCN2 CCN5 CCNA2 CCNB1 CCNB2 CCND3 CCNE2 CCNF CCP110 CCSAP CCT5 CD24 CD70 CDC20 CDC25B CDC25C CDC45 CDC6 CDCA2 CDCA3 CDCA4 CDCA5 CDCA7L CDCA8 CDCP1 CDK1 CDK2 CDKN2D CDKN3 CDT1 CEBPD CENPA CENPE CENPF CENPH CENPI CENPK CENPL CENPM CENPN CENPO CENPP CENPQ CENPS CENPT CENPU CENPW CENPX CEP128 CEP15 CEP152 CEP192 CEP43 CEP55 CEP57L1 CEP78 CEP97 CFD CFH CHAC2 CHAF1A CHAF1B CHEK1 CHI3L1 CHI3L2 CHST11 CIP2A CIT CITED2 CKAP2 CKAP2L CKAP5 CKB CKLF CKS1B CKS2 CLMB CLN6 CLSPN CLU CMC2 CNTRL COL12A1 COL3A1 COMMD4 COPS3 COQ2 COQ3 COXFA4L2 CP CPAP CPNE2 CPQ CREBRF CREG1 CRIP2 CRY1 CSE1L CSPG4 CTNNBIP1 CTPS1 CTSF CTSL CYCS CYP1B1 DAB2 DARS2 DAZAP1 DBF4 DCAF15 DCK DCLK1 DCTPP1 DDIAS DDIT4 DDX11 DDX39A DEK DEPDC1 DEPDC1B DEPP1 DGKZ DHFR DIAPH1 DIAPH3 DIXDC1 DKC1 DLGAP5 DNAJC9 DNER DNMT1 DOCK10 DONSON DPP4 DPP9 DRAP1 DSCC1 DSE DSN1 DTL DTWD1 DTX2 DTYMK DUT DYNC2I2 E2F1 E2F7 EBP ECT2 EEIG2 EFHD2 EGR1 EHD1 EIF1AX EIF4A2 EIF4EBP1 EIF5A EMC8 EMC9 EPAS1 EPB41L4B EPHB2 ERCC6L ESCO2 EVA1A EXOSC2 EXOSC3 EXOSC8 EXOSC9 EZH2 EZR FAAP24 FAM110A FAM111A FAM111B FAM180A FAM241A FAM24B FANCA FANCB FANCD2 FANCG FANCI FANCM FARSB FAS FBLN1 FBXL6 FBXO32 FBXO45 FBXO5 FEN1 FGF5 FGF7 FHL1 FHOD3 FIGNL1 FILIP1L FJX1 FKBP5 FN3KRP FOS FOSL1 FOXC2 FOXM1 FSTL3 FTSJ1 FUS G2E3 GABARAPL1 GALNT15 GALNT6 GAS1 GAS2L1 GAS2L3 GDF15 GEN1 GGCT GGH GINS1 GINS2 GINS4 GJA1 GJC1 GLTP GMNN GMPPB GNG2 GNPNAT1 GOT1 GPR180 GPSM2 GPX3 GRK6 GSTCD GTSE1 H1-1 H1-3 H1-4 H1-5 H2AX H2AZ1 H2AZ2 H2BC11 H3C2 H4C3 HAPLN1 HAS2 HAT1 HAUS2 HAUS3 HAUS6 HAUS8 HBEGF HELLS HERC3 HIRIP3 HJURP HLA-B HMGA1 HMGB1 HMGB2 HMGB3 HMGN2 HMMR HNRNPAB HNRNPD HNRNPH3 HNRNPR HPCAL1 HPRT1 HRAS HSD3B7 HYLS1 ICMT ID1 IER5L IFI16 IFITM2 IFITM3 IFT25 IGFBP4 IGFBP5 IL7R ILF2 INCENP INSIG1 IQGAP3 ITGA4 ITGA5 ITGA6 ITGB3BP JPT1 JPT2 JUNB KATNAL1 KCNK15 KCNK6 KCNMA1 KCNN4 KCNS3 KCTD5 KHDRBS1 KIAA0586 KIF11 KIF14 KIF15 KIF18A KIF18B KIF20A KIF20B KIF23 KIF2C KIF4A KIFC1 KLF2 KLF6 KLHL24 KNL1 KNSTRN KNTC1 KPNA2 KPNB1 KRABD1 KRTAP2-3 LBR LETM2 LIG1 LIN54 LMNB1 LMNB2 LPXN LRP8 LRR1 LRRC45 LRRC59 LRRC75A LRRCC1 LRWD1 LSM2 LSM4 LSM5 LSR LYAR MAD2L1 MAD2L2 MAFB MAGOHB MAMDC2 MANF MAP4K4 MASTL MAZ MBOAT2 MCM10 MCM2 MCM3 MCM4 MCM5 MCM6 MCM7 MCM8 MCUB MDC1 MDK MEAK7 MELK MET MFGE8 MGLL MGME1 MGP MICA MICAL1 MICAL2 MICALL1 MIS12 MIS18A MIS18BP1 MKI67 MME MMP2 MMS22L MND1 MPHOSPH9 MPV17L2 MRAP2 MRE11 MRTO4 MSH2 MSMP MSN MT-ATP6 MT-CO1 MT-CO3 MT-CYB MT-ND1 MT-ND2 MT-ND3 MT-ND4 MT-ND5 MT-ND6 MT2A MTCL2 MTCL3 MTFP1 MTFR2 MTHFD1 MTHFD2 MTMR6 MXD3 MXI1 MYBL1 MYBL2 MYCBP MYEF2 MYO19 MZT1 NASP NAV2 NCAM1 NCAPD2 NCAPD3 NCAPG NCAPG2 NCAPH NCAPH2 NCEH1 NCF2 NDC1 NDC80 NDE1 NDP NDRG1 NEIL3 NEK2 NEMP1 NETO2 NGEF NIPAL3 NKX3-1 NNMT NOP53 NR2C2AP NRAS NREP NRG1 NRIP3 NRM NRN1 NSD2 NSMCE4A NT5DC3 NTM NUDCD1 NUDT1 NUDT15 NUDT8 NUF2 NUP107 NUP155 NUP188 NUP205 NUP35 NUP50 NUP58 NUP62 NUP85 NUP93 NUSAP1 NXT1 ODC1 ODF2 OIP5 OLFM1 ORC6 OSBPL6 PABIR2 PAFAH1B3 PAG1 PAGR1 PAK4 PAPPA PAQR4 PARP1 PARP2 PARPBP PAXX PBK PBX3 PCBD2 PCDH10 PCDHGC3 PCLAF PCMTD1 PCNA PCNT PDXK PDXP PEG10 PFN1 PGAM5 PGM2 PGM3 PGP PHACTR4 PHF19 PHF7 PHKG1 PHLDA2 PHLDB2 PHLPP2 PI4K2B PIEZO1 PIMREG PKIA PKMYT1 PLAAT3 PLAAT4 PLAU PLAUR PLCE1 PLCG2 PLK1 PLK4 PLP2 PLPP2 PLPP3 PLTP PMAIP1 PMEPA1 PNP PNRC1 POC1A PODXL POLA1 POLA2 POLD1 POLD3 POLE2 POLE3 POLH POLQ POLR3K POP7 POSTN PPIF PPIH PPM1G PPP1R14B PPP1R3C PPP5C PRADC1 PRC1 PRDM8 PRIM1 PRIM2 PRPF4 PRR11 PRRG4 PRXL2B PSAT1 PSMC3IP PSMD2 PSMG1 PSMG3 PSRC1 PTGES3 PTGFR PTTG1 PXMP2 RAB3B RABIF RABL6 RAC3 RACGAP1 RAD18 RAD21 RAD51 RAD51AP1 RALB RAN RANBP1 RANGAP1 RASA1 RASSF1 RB1 RBBP8 RBL1 RBM43 RCAN3 RCC1 RCC2 REEP4 RFC2 RFC3 RFC4 RFC5 RFLNB RFWD3 RGMB RGS20 RHEB RHNO1 RMI1 RMI2 RNF126 RNF26 RP2 RPA1 RPA3 RPL31 RPL39L RPS6KA4 RRM1 RRM2 RRP1B RRP7A RTKN2 RUSC1 RUVBL2 S100A16 S100A2 S1PR3 SAAL1 SAC3D1 SACK1D SACS SAE1 SAMD1 SANBR SASS6 SAT1 SCLT1 SCML1 SCRG1 SDC1 SDF2L1 SELENOP SEMA4B SEPHS1 SERPINE1 SERPING1 SFMBT1 SFN SFPQ SFR1 SFRP1 SFRP4 SGO1 SGO2 SH2B3 SH2D5 SH3BP5L SHCBP1 SHISAL1 SIPA1L3 SIVA1 SKA1 SKA2 SKA3 SLBP SLC16A2 SLC1A4 SLC25A5 SLC2A12 SLC2A6 SLC40A1 SLC43A3 SLC52A2 SLC71A2 SLC7A1 SLC7A5 SLC8A1 SLF1 SLPI SMAGP SMC1A SMC2 SMC4 SMIM13 SMPD4 SMS SMTN SNRPA1 SNRPB SNRPD1 SOAT1 SOD2 SOD3 SORBS2 SOX4 SPAG1 SPAG5 SPATA33 SPC24 SPC25 SPDL1 SPHK1 SRPK1 SRRT SRSF2 SRSF3 SRSF7 SSNA1 SSPN SSR3 SSRP1 SSX2IP STAT2 STEAP1B STIL STMN1 STRBP SULF1 SUV39H2 SVIP SYNE2 TACC3 TAGLN2 TBL1XR1 TBXAS1 TCF19 TCF7 TCHP TCOF1 TDP1 TEDC1 TEDC2 TELO2 TEX30 TFDP1 TFPI2 THBS2 THOC3 THOP1 TIMELESS TIMM8A TIMP3 TIPIN TJP2 TK1 TLCD4 TLNRD1 TM4SF1 TMEM106C TMEM158 TMEM51 TMEM97 TMPO TMTC1 TNC TNFAIP6 TNFRSF12A TNFSF9 TOE1 TOMM34 TOMM40 TOP2A TOPBP1 TOR4A TPM3 TPMT TPRKB TPX2 TRIM24 TRIM59 TRIM6 TRIP13 TROAP TTF2 TTK TTL TUBA1B TUBA1C TUBB TUBB3 TUBB4B TUBB6 TUBG1 TUBGCP3 TXNIP TYMS UAP1 UBASH3B UBE2C UBE2N UBE2S UBE2T UBR7 UCHL5 UCK2 UCP2 UHRF1 UHRF2 ULBP2 UNKL USP1 USP13 VANGL1 VASP VDAC3 VEGFC VKORC1L1 VRK1 WDHD1 WDR4 WDR5 WDR62 WDR76 WDR77 WNK4 WNT5B WRAP53 WSB1 XTBD1 XYLT1 YEATS4 YPEL3 YRDC YWHAH ZDHHC14 ZDHHC18 ZMAT3 ZMYND19 ZNF367 ZNF714 ZNF738 ZNF85 ZNF91 ZW10 ZWILCH ZWINT
Column: Table_6.xlsx-Sheet1-Unnamed_4

Paper: PMC13212091
